Paper: PMC11350089
Source: Rummagene, which extracts columns of genes from supplementary tables. Genes are given as human symbols even where the study used another organism, and not in the table's order.

Column: 41598_2024_69645_MOESM3_ESM.pdf-5-Antigen
Genes (10): FOXA2 GCG INS MAFA NKX6-1 PDX1 POU5F1 SOX17 SOX2 SOX9
